Gene lists read by software from the paper's tables and supplementary files (Rummagene). Names were converted to human gene symbols, whatever the organism studied; row order is not kept.

Genes (192): A2M, ABCF1, ACSS2, ADAM19, ADAMTS1, ADAMTS7, ANKRD1, ANXA4, AP1M1, AP1S1, APOC3, ARIH2, ARMC5, ATXN2, BGN, C1S, C1orf122, C3, CAMK2G, CARD19, CAT, CCBE1, CCL2, CCL7, CCN2, CDKN2AIP, CHMP2A, CLASP2, COL12A1, COL15A1, COL1A1, COL4A4, COL4A6, COL8A1, CST4, CXCL1, CXCL12, CXCL3, CXCL5, CXCL6, CXCL8, DEK, DES, DNAJB6, EDIL3, EFEMP1, ETFA, EXOSC10, EXOSC9, FBLN5, FBN2, FLOT2, FLT1, GALM, GAS6, GBP1, GCLM, GFRA1, GJA1, GLUL, GMPPA, H1-2, H1-4, H1-5, H2AC21, H2BC11, H2BC12, HAPLN1, HBB, HDDC3, HGF, HLA-B, HS3ST3B1, IGDCC4, IGF2, IGF2BP2, IGFBP3, IGFBP4, IGFBP5, IGFBP7, IL6, INTS13, INTS3, IPO4, IRF3, ISG15, ITGBL1, ITM2B, JPT1, KIRREL1, KPNA4, KRT19, L3HYPDH, LAMTOR5, LEMD2, LEMD3, LEO1, LSM12, LTBP2, MAP1S, MEGF10, MMP1, MMP11, MMP13, MMP3, MRE11, MRTO4, MT1H, NCOR1, NEDD4, NFU1, NRCAM, NTNG1, NUFIP2, OLFML2B, OLFML3, OMD, PAG1, PAMR1, PARP4, PDS5A, PEF1, PENK, PF4, PLAT, PLCG1, POFUT4, POGLUT3, POSTN, PPIE, PPM1F, PPP4C, PRAMEF1, PRXL2B, PSMF1, PTPRG, PTX3, QPCT, RAD1, RNASE4, RPL27, RPL30, RPS27, RPS6, RTF1, SATB2, SCG2, SEC16A, SECTM1, SEMA7A, SERPINE1, SERPINE2, SF3B6, SFRP1, SFRP2, SH3PXD2B, SMG1, SMPDL3A, SOD2, SPARC, SPOCK1, SPON1, SRSF9, ST6GAL1, ST8SIA4, STAT1, STC1, STC2, SULF2, SVEP1, TAGLN, TFPI2, TGFB2, THBS1, TNFAIP6, TNFRSF21, TRMT1, TSKU, TSPAN6, TXNL4A, UBE4B, UBXN7, UROS, VAPB, VCAN, VEGFA, VPS13C, VPS37A, VTN, WIZ, WNT5A, YPEL5
Column: CPR-53-e12694-s007.docx-0-Gene_names
Caption: as ANKRD1, DES and GCLM in supernatants of SCAPs‐HA‐SFRP2 compared to the SCAPs‐Vector (Table **S2**)  Click here for additional data file

Paper: PMC6985663
